Paper: PMC12830198
Gene lists read by software from the paper's tables and supplementary files (Rummagene). Names were converted to human gene symbols, whatever the organism studied; row order is not kept.

Column: main.nxml-Table_1-Target_genes1
Genes (11): ACLY, FASN, ELOVL6, GK, BHLHA15, ATF3, ACACA, DNAJB11, HSPA5, AGPAT3, DGAT2
